Paper: PMC6931223 (part 1 of 2)
Source: Rummagene, which extracts columns of genes from supplementary tables. Genes are given as human symbols even where the study used another organism, and not in the table's order.

Column: main.nxml--Kinases; mmc12.xlsx-Table_S12-The_validation_results_of_candidate_kinase_targets_from_published_paper
Caption: of these kinases were significantly associated with poor OS (logrank p<0.05, HR>2, Figure 3B, **Table 2**)  Kinases Associated with Overall Survival of DGC PatientsPI3K/AkT/mTOR pathwayPDPK1MTORRPS6KB1RPS6KA3PKN1STK11Cell cycle; apoptosisCDK7CSNK2A1CSNK2A2ATMMAPK pathwayMAPK3MAP3K7Cell adhesion and actin organizationPAK4Microtubule affinityMARK2RNA splicingSRPK2G protein-coupled receptorGRK6
Genes (16): ATM, CDK7, CSNK2A1, CSNK2A2, GRK6, MAP3K7, MAPK3, MARK2, MTOR, PAK4, PDPK1, PKN1, RPS6KA3, RPS6KB1, SRPK2, STK11

Column: mmc13.xlsx-Table_S13-symbol
Caption: of a given phosphorylation site was correlated with a poor patient survival outcome (FDR<0.1, **Table S13**)  Table S13. 287 Unfavorable Phosphorylation Sites (FDR<0.1), Related to Figure 4
Genes (231): ABCC3, ABCF1, ADAMTSL3, AFAP1L2, AFDN, AFF4, AHNAK, AHNAK2, AHSG, AKAP12, AKAP13, AKAP7, ARFGAP2, ARFGEF2, ARHGAP29, ARHGAP6, ARHGEF11, ARID1A, ARK2N, ARL6IP4, ATF7IP, ATXN2L, BCKDHA, BCL2L13, BCLAF1, BIN2, BIRC6, C2CD5, CAMSAP2, CASK, CAST, CAV2, CDK12, CENPA, CEP170, CEP170B, CHGA, CHRDL2, CLCN7, CNOT12, CNST, CRTC3, CYFIP1, DCAF5, DENND4A, DNAJC1, DNAJC5, DSP, DYNC1LI1, EHD2, EML3, EPHA2, EPS8L2, EVI2B, FARP1, FKBP15, FRYL, FTH1, FTSJ3, G3BP1, GATAD2A, GTF3C1, HID1, HIRIP3, HNRNPA1, HNRNPUL2, HUWE1, IGFBP3, IL6ST, IQGAP2, IRS1, ITGA5, IWS1, KCTD12, KIAA1217, KIF13B, KLC2, KMT2A, KRT18, KRT19, LARP7, LCP1, LEO1, LILRB4, LIMCH1, LMNB2, LRP1, LSP1, LYST, MAP1B, MAP4, MARCKS, MARK2, MATR3, MCM3AP, MECP2, MICALL1, MOV10, MPRIP, MPZL1, MTDH, MTOR, MYLK, MYO18A, MYO5A, MYO9B, NAB2, NACA, NBEAL2, NECTIN1, NEDD4L, NEK9, NES, NEXN, NFATC1, NFATC2, NFIA, NIBAN1, NMD3, NOP56, NUP98, OSBPL3, OTUD4, PACSIN3, PARD3, PBXIP1, PCDH1, PDAP1, PDS5B, PEBP1, PGRMC2, PHIP, PHKA2, PHLDB1, PKP4, PLEC, PPP1R13L, PPP1R9A, PRAG1, PRKAR2A, PRKG1, PRP4K, PRPF38B, PRR12, PSMD1, PTMS, PTPRC, PTPRCAP, PXN, RAB3GAP1, RAF1, RANBP3, RASGRP2, RBL2, RCSD1, REPS1, RETREG3, RFFL, RGS14, RIC1, RMDN3, RPS3, RPS6KA3, RRAGC, RTN4, SAP130, SCAF1, SCAF11, SCAMP2, SERPINC1, SF3A1, SF3B1, SGPP1, SH3D19, SIGLEC10, SIK2, SLC12A4, SLC4A4, SLC9A1, SMG8, SNTB1, SNTB2, SP100, SPARCL1, SPTBN1, SRRM1, SRRM2, SSB, STIM1, STK10, STK4, STT3B, SYTL2, TACC2, TALDO1, TBC1D15, TBC1D4, TBC1D5, TGOLN2, THOC5, THRAP3, TJP3, TLE3, TMEM87A, TMF1, TNS1, TNS2, TOP2B, TPI1, TPMT, TRA2A, TRAPPC9, TRIM47, TRPM4, TSC2, TTC7B, UBE2J1, USE1, USO1, USP10, VIRMA, VSIR, WDR44, WIPF1, XRCC4, ZC3H13, ZC3H18, ZCCHC8, ZNF185, ZRANB2, ZYX

Column: mmc10.xlsx-Table_S10-Table_S10_Kinases_with_average_log2ratios_of_sustrates_from_83_DGC_patients; mmc11.xlsx-mean_value-kinase
Caption: detected substrate sites for the same kinase as a measurement of the kinase activation/inhibition (**Table S10**)  Table S10. Kinases with Average log2ratios of Substrates from 83 DGC Patients, Figure 3
Genes (248): ACVR1, ACVR2B, AKT1, AKT2, AKT3, ARAF, ATM, ATR, AURKA, AURKB, BLVRA, BMP2K, BMPR1A, BMPR1B, BRAF, BRSK1, BRSK2, BUB1, CAMK1, CAMK1G, CAMK2A, CAMK2B, CAMK2D, CAMK2G, CAMK4, CAMKK1, CAMKK2, CDC42BPA, CDC7, CDK1, CDK14, CDK16, CDK18, CDK19, CDK2, CDK20, CDK3, CDK4, CDK5, CDK6, CDK7, CDK9, CDKL3, CDKL5, CHEK1, CHEK2, CHUK, CIT, CLK1, CLK2, CLK3, CLK4, CSNK1A1, CSNK1D, CSNK1E, CSNK1G1, CSNK1G2, CSNK2A1, CSNK2A2, DAPK1, DAPK2, DAPK3, DCLK1, DMPK, DYRK1A, DYRK1B, DYRK2, DYRK3, DYRK4, EEF2K, EIF2AK2, FAM20C, GRK2, GRK3, GRK4, GRK5, GRK6, GSK3A, GSK3B, GTF2F1, HIPK1, HIPK2, HIPK4, IKBKB, IKBKE, ILK, IRAK1, IRAK3, LATS1, LATS2, LIMK1, LIMK2, LMTK2, MAK, MAP2K1, MAP2K2, MAP2K3, MAP2K4, MAP2K6, MAP2K7, MAP3K10, MAP3K11, MAP3K19, MAP3K2, MAP3K5, MAP3K6, MAP3K7, MAP3K8, MAP4K2, MAP4K3, MAP4K5, MAPK1, MAPK10, MAPK11, MAPK12, MAPK13, MAPK14, MAPK15, MAPK3, MAPK6, MAPK7, MAPK8, MAPK9, MAPKAPK2, MAPKAPK3, MAPKAPK5, MARK2, MARK3, MAST2, MASTL, MELK, MKNK1, MKNK2, MOS, MST1, MTOR, MYLK, MYO3A, NEK2, NEK3, NEK4, NEK6, NEK9, NLK, NRBP2, NRK, NUAK1, NUAK2, OXSR1, PAK1, PAK2, PAK3, PAK4, PAK6, PASK, PBK, PDPK1, PIK3C3, PIK3CG, PIK3R4, PIM1, PIM2, PIM3, PINK1, PKM, PKMYT1, PKN1, PKN2, PLK1, PLK2, PLK3, PLK4, PNCK, PRKAA1, PRKAA2, PRKACA, PRKCA, PRKCB, PRKCD, PRKCE, PRKCG, PRKCH, PRKCI, PRKCQ, PRKCZ, PRKD1, PRKD2, PRKD3, PRKDC, PRKG1, PRKG2, PRP4K, PXK, RAF1, RIPK2, ROCK1, ROCK2, RPS6KA1, RPS6KA2, RPS6KA3, RPS6KA4, RPS6KA5, RPS6KB1, RPS6KB2, RSKR, SCYL1, SCYL2, SERPINA2, SGK1, SGK3, SIK1, SIK2, SNRK, SRPK1, SRPK2, STK11, STK16, STK17A, STK24, STK3, STK33, STK38, STK38L, STK39, STK4, STK40, STYK1, TAF1, TAOK1, TBK1, TESK1, TESK2, TGFBR1, TGFBR2, TNNI3K, TRIB2, TRIB3, TRPM7, TTBK1, TTK, UHMK1, ULK1, ULK3, VRK1, WEE1, WNK1, WNK2, WNK4

Column: mmc10.xlsx-Table_S10-Unnamed_2
Genes (839): AAK1, ABCF1, ABI2, ACACA, ACLY, ACTB, ACTG1, ADD1, ADD2, ADD3, AGAP2, AGO2, AHNAK, AHSG, AIMP1, AJUBA, AKIRIN2, AKT1, AKT1S1, ALB, ALKBH5, ANAPC1, ANAPC4, ANXA2, APOA2, APOB, APOE, AQP2, ARFIP1, ARHGAP35, ARHGAP5, ARHGDIA, ARHGEF11, ARHGEF17, ARHGEF2, ARHGEF6, ARID1A, ARID3A, ARID4A, ARMCX3, ARPP19, ASAP2, ATF2, ATF7, ATG9A, ATM, ATN1, ATP2B1, ATP5F1C, ATR, ATXN1, ATXN2L, BABAM1, BAD, BAG3, BAG6, BAIAP2, BAZ1B, BAZ2A, BCAM, BCL2L11, BCL6, BCLAF1, BDKRB2, BIRC6, BLVRA, BOD1L1, BPTF, BRAF, BRD2, BRD9, BUB1B, C2CD5, C3, C5AR1, C9orf40, CAAP1, CAD, CALD1, CALU, CAMKK1, CAMKK2, CAMSAP1, CANX, CARHSP1, CARTPT, CAV2, CBL, CBX3, CBY1, CC2D1A, CCDC6, CCND2, CCNE1, CCNK, CCNL2, CCNO, CCNY, CCR5, CD2BP2, CD5, CDC23, CDCA5, CDK1, CDK12, CDK13, CDK16, CDK2, CDK7, CDK9, CDKN1B, CEBPB, CEP170, CEP55, CEP76, CERS4, CERS5, CERS6, CFL1, CFTR, CHAF1B, CHD3, CHD4, CHEK1, CHEK2, CHGB, CHRDL2, CIC, CKAP4, CLASP2, CLASRP, CLDN4, CLDN7, CLIP1, CLK2, CLK3, CLNS1A, CLOCK, CNOT12, CREB1, CRIP2, CRK, CRTC1, CRTC2, CRTC3, CRYAB, CSDC2, CSNK1E, CSNK2B, CSTF2T, CTDP1, CTNNA1, CTNNB1, CTNND1, CTPS1, CTPS2, CTTN, CTTNBP2NL, DAP, DBN1, DBNL, DCK, DCP1A, DCX, DDX10, DDX17, DDX19B, DDX39A, DDX54, DEK, DEPTOR, DES, DGCR8, DMAP1, DNAJB1, DNAJC5, DNM1, DNM2, DNMT1, DPF2, DPYSL2, DPYSL3, DSN1, DST, DUT, DYNC1I2, DYRK1A, DYRK2, ECM2, ECT2, EDC3, EEF1B2, EEF1D, EEF2, EEF2K, EFHD2, EGFR, EIF2S2, EIF3C, EIF3F, EIF4B, EIF4EBP1, EIF4EBP2, EIF4ENIF1, EIF4G3, EIF5, EIF5B, ELAVL1, ELF3, ELL, EMD, EML3, ENSA, EP300, EP400, EPB41L3, EPHA2, EPRS1, EPS15, ERF, ERRFI1, ETS1, ETV6, EVA1A, EXOC7, EYA3, EZH2, F11R, FARSA, FBLN1, FBN1, FBXO4, FBXO6, FCER1G, FGA, FIP1L1, FLNA, FLNB, FLNC, FNBP4, FOXF1, FOXK1, FOXK2, FOXO1, FOXO3, FRY, FSCN1, FSTL1, FTSJ3, FYB1, FYN, G3BP1, GATA6, GBF1, GCFC2, GFPT1, GIGYF2, GINS2, GOLGA4, GOLM1, GORASP2, GPHN, GPN1, GPS1, GRK6, GSK3A, GSK3B, GSTP1, GTF2F1, GTF2I, GTPBP4, GYS1, H1-10, H1-2, H1-3, H1-4, H1-5, H2BC14, HBP1, HDAC1, HDAC2, HDAC3, HDAC4, HDAC7, HDLBP, HECW2, HEXIM1, HIRIP3, HJURP, HLA-A, HLCS, HMGA1, HMGA2, HMGCS1, HMGN1, HNF1A, HNRNPA2B1, HNRNPC, HNRNPD, HNRNPH1, HNRNPH2, HNRNPK, HNRNPU, HRC, HSD17B4, HSF1, HSP90AA1, HSP90AB1, HSPB1, HSPB6, HTATSF1, HTT, HUWE1, IGF2R, IGFBP1, IGFBP3, IL16, ILF3, INCENP, IQGAP1, IRF3, IRS1, ITGA4, ITGB1, ITGB2, ITGB4, ITIH2, IWS1, JUN, JUNB, KANK1, KAT7, KDM1A, KDM2A, KHDRBS1, KHSRP, KIF11, KIF13B, KIF3A, KLC1, KLC2, KLF3, KMT2C, KNG1, KPNA4, KRI1, KRT18, KRT20, KRT8, KTN1, L1CAM, L3MBTL3, LAMB1, LARP1, LARP7, LASP1, LATS1, LBR, LCP1, LEO1, LIG1, LIG3, LIMA1, LIPE, LMNA, LMNB1, LMNB2, LRCH3, LRP1, LRRK2, LRWD1, LSP1, LTB4R, LTBP1, LUZP1, MAF1, MAK16, MAP1B, MAP2, MAP2K2, MAP2K4, MAP2K6, MAP2K7, MAP3K3, MAP4, MAP4K2, MAPK1, MAPK13, MAPK14, MAPK3, MAPK6, MAPK8IP3, MAPKAP1, MAPRE1, MAPT, MARCKS, MARCKSL1, MARK2, MARK3, MARK4, MATR3, MAX, MCM2, MCM3, MCM7, MDC1, MDM4, MED1, MEF2A, MEF2C, MEFV, METTL1, MFAP1, MIA3, MICALL1, MIDEAS, MISP, MKI67, MME, MOB1A, MOB1B, MPHOSPH10, MPRIP, MRTFA, MSH6, MSL3, MTA1, MTA2, MTOR, MYC, MYH10, MYL12A, MYL9, NAP1L4, NASP, NBN, NCAPG, NCBP1, NCBP2, NCOA1, NCOA2, NCOA3, NDC80, NDE1, NDRG1, NDRG2, NEDD4L, NEK7, NELFE, NFATC1, NFATC2, NFATC3, NFATC4, NFKB1, NFKB2, NHERF1, NIBAN1, NME1, NME2, NOC2L, NOLC1, NOP2, NOS3, NPAT, NPM1, NR3C1, NRBP1, NRF1, NSFL1C, NSMCE4A, NUCB1, NUCKS1, NUCLEOLIN, NUDC, NUFIP2, NUMA1, NUP107, NUP133, NUP153, NUP35, NUP98, OGFR, OPTN, ORC2, OSBP, OSBPL11, OSTF1, OTUB1, OTUD7B, OXSR1, PABIR1, PAF1, PAICS, PAK1, PAK4, PAK6, PALLD, PARD3, PARN, PATL1, PAWR, PAXBP1, PBRM1, PCBP2, PCM1, PCSK9, PDAP1, PDCD5, PDCD6IP, PDCL, PDE3A, PDE4C, PDE4D, PDLIM5, PDS5B, PDX1, PEBP1, PER1, PFKFB2, PGAM1, PGM1, PHAX, PHB2, PHF2, PHF6, PHGDH, PI4KB, PIAS1, PIK3C2A, PIK3R1, PIKFYVE, PITPNM1, PKD2, PKM, PKN1, PKN2, PLCG1, PLD1, PLEC, PLN, PML, PNKP, POLD3, POLR1A, POLR2A, PPP1R12C, PPP1R13L, PPP1R1A, PPP1R2, PPP1R35, PPP1R7, PPP2CA, PPP2R5A, PPP2R5D, PRCC, PRKAA1, PRKAA2, PRKAB1, PRKACB, PRKAR1A, PRKAR2B, PRKCA, PRKCB, PRKCD, PRKCQ, PRKD1, PRKD3, PRKDC, PRMT6, PROSER2, PRPF31, PRPF38A, PSEN2, PSIP1, PSMD11, PSMD2, PSPC1, PTBP1, PTEN, PTGES3, PTK2, PTPN1, PTPN11, PTPN12, PTPN2, PTPRA, PTPRC, PTS, PUM1, PURB, PXN, RAB11FIP2, RABEP1, RAC1, RACGAP1, RAD50, RAF1, RALGAPA2, RAMAC, RANBP2, RANBP3, RAP1GAP, RAPGEF2, RB1, RBBP8, RBL1, RBL2, RBM10, RBM14, RBM17, RBM33, RCSD1, REM1, REPS2, RFX1, RGCC, RGS14, RGS19, RIF1, RIN1, RIOK2, RIPK2, RNF113A, RNF20, RNH1, RPL27, RPLP0, RPLP1, RPRD1B, RPRD2, RPS3, RPS6, RPS6KA1, RPS6KA3, RPS6KA4, RPS6KA5, RPTOR, RRAGC, RRAS, RRAS2, RRM2, RRN3, RRP12, RSF1, RTF1, RTN4, RUNX1, SAFB2, SAMHD1, SCML2, SCRIB, SEC16A, SENP2, SERBP1, SERPINA1, SERPINC1, SETDB1, SF1, SF3A1, SF3B1, SF3B2, SFPQ, SH2B1, SH2D3C, SH3BP2, SH3RF1, SHC1, SIK2, SIK3, SIN3A, SIRT1, SIRT2, SKP2, SLAIN2, SLC12A2, SLC12A7, SLC4A1AP, SLC4A4, SLC9A1, SMARCA4, SMARCA5, SMARCAD1, SMARCC2, SMC1A, SMC3, SMCR8, SMTN, SNAPIN, SNIP1, SNRNP70, SNTA1, SNW1, SORBS3, SOS1, SP1, SP100, SPDL1, SPIN1, SPN, SPOCK2, SPP1, SPR, SPTBN1, SQSTM1, SRC, SRF, SRPK1, SRRM1, SRRM2, SRSF1, SRSF10, SRSF11, SRSF2, SRSF4, SRSF6, SRSF9, SSB, SSH1, SSR1, SSRP1, STAG2, STARD10, STAT1, STAT3, STAT5A, STIM1, STIM2, STK11, STK39, STMN1, STUB1, STX1A, SUB1, SUDS3, SUFU, SUN2, SUPT5H, SUPT6H, SUZ12, SVIL, SYK, SYNPO2, TAB2, TAB3, TAF7, TAGLN2, TAOK3, TAX1BP1, TBC1D1, TBC1D22A, TBC1D4, TBXA2R, TCF3, TCOF1, TERF2, TERF2IP, TFEB, TFPT, TGFB1I1, TGM2, TGOLN2, THOC5, THRAP3, TIAM1, TINF2, TLE1, TLN1, TMPO, TNC, TNFAIP1, TNIP1, TOP1, TOP2A, TOR1AIP1, TP53BP1, TPD52, TPPP, TPR, TPX2, TRA2A, TRAF4, TRIM16, TRIM28, TRIP10, TRPM7, TSC2, TSC22D3, TSC22D4, TSLIG2, UBA1, UBA52, UBAP2L, UBE2O, UBR5, UBXN1, ULK1, ULK3, UNG, URI1, USP1, USP10, USP24, USP7, UTP14A, UTP18, UTRN, VASP, VCAN, VCP, VCPIP1, VDAC2, VGF, VGLL4, VIM, VTN, WDR62, WFS1, WNK1, WWC1, WWTR1, XPO1, XRCC1, XRCC4, XRCC6, YAP1, YBX1, YWHAE, ZBTB44, ZC3H11A, ZC3H13, ZC3H18, ZC3HC1, ZCCHC8, ZFP36, ZFP36L1, ZMYM2, ZMYM3, ZRANB2, ZYX

Column: mmc7.xlsx-Table_S6-Unnamed_2
Caption: in Figure 2A, hierarchical clustering revealed four groups of phosphorylated sites (Tables S5 and **S6**)  Tables S6 and S7. Pathways and Kinases that Are Enriched with Phosphorylation Sites for Each Subtype
Genes (231): ACACA, ADNP, AFDN, AKAP1, AKT2, ALKBH5, AMPD2, ANXA2, ARAP1, ARFGAP1, ARFGAP2, ARFGEF2, ARFIP1, ARHGAP35, ARHGAP6, ARHGEF11, ARHGEF16, ARHGEF17, ARMCX3, ARPP19, ATP11B, BCAS3, BLOC1S3, BNIP2, BOD1L1, BYSL, C11orf58, C1orf116, CBX8, CCDC61, CDC42EP1, CDK1, CDK11A, CDK11B, CDK14, CEP170B, CHAMP1, CNOT12, CPD, CTNND1, CTPS2, CYTIP, DAG1, DAXX, DDX1, DDX46, DENND4A, DENND4C, DERL1, DHX16, DKC1, DLGAP4, DNAJC2, DOP1B, DPYSL2, DYNC1H1, EGFR, EIF4ENIF1, EIF4G3, EMSY, ENSA, EPB41L1, EPS8, EPS8L2, ESYT2, FAM177A1, FAM76B, FBXO4, FBXW9, FILIP1L, FKBP5, FOXK2, FYCO1, G3BP2, GATAD2B, GBF1, GIGYF2, GLCCI1, GNL1, GRAMD1C, GTF2F1, HBB, HID1, HSPD1, IGF2BP2, IRF2BP2, ITGA4, ITIH2, ITPRID2, KANSL1, KDM2A, KDM2B, KDM5A, KIAA1671, KPNA3, KPNA4, LAD1, LARP1, LASP1, LEMD3, LMCD1, LMOD1, LSR, LUZP1, MAP1S, MEF2A, MFF, MIA2, MIDEAS, MINK1, MPHOSPH10, MPRIP, MYO18A, NACA, NBAS, NDRG1, NDRG2, NELFE, NFIA, NHSL1, NOB1, NOC2L, NOP58, NUCKS1, NUFIP2, NUP160, OCLN, OSBPL7, OSTF1, OTUD7B, OXSR1, PCDH1, PDLIM3, PDXDC1, PEAK1, PHF10, PHF2, PHIP, PHKA2, PHLDB2, PHRF1, PI4KB, PKP2, PKP3, PLCD1, PLEC, PLEKHA5, PLEKHA6, PLEKHF2, PNN, PPP1R12A, PPP1R13L, PRKAR1A, PTPN3, RALGAPA2, RAP1GAP2, RAPH1, RBM10, RBM12B, RBM15, RBM23, REPS1, RETREG3, RHBDF1, RHPN2, RIC8A, RIF1, RPL18A, RPLP0, RPS6KB1, RPS6KC1, RTN4, SACK1G, SAMHD1, SASH1, SCAF1, SCAF11, SEC62, SEPTIN9, SF3B1, SH2D3A, SIGLEC7, SIPA1L3, SIRT2, SLC9A1, SLTM, SMAP2, SMARCA5, SMTN, SNAP23, SNTB1, SNW1, SNX12, SNX17, SORBS2, SORT1, SPTBN1, SRRM1, SRRM2, SRSF2, SSBP3, SSH3, STBD1, STK39, SYNPO, SYNPO2, SYNRG, TAX1BP1, TBC1D22B, TBC1D23, TFIP11, TMBIM1, TOP2B, TP53BP1, TRIM24, TRIM33, TRIP12, UBXN7, UFD1, URI1, USP10, VAPB, VPS50, VTN, WAPL, WDR70, YY1, ZC3H13, ZFC3H1, ZGPAT, ZNF687

Column: mmc7.xlsx-Table_S6-Unnamed_11
Genes (44): AKT1, AKT2, BUB1, CAMK2A, CAMK2B, CDC7, CHEK1, CHUK, CLK1, CLK2, CSNK1D, CSNK2A1, CSNK2A2, DYRK1A, FAM20C, GRK2, MAPKAPK2, NEK3, PAK1, PAK4, PIM1, PIM2, PLK1, PLK3, PRKAA1, PRKAA2, PRKACA, PRKCA, PRKCD, PRKCI, PRKCZ, PRKD1, PRKG1, RAF1, ROCK1, RPS6KA1, RPS6KA3, RPS6KB1, SGK1, SRPK1, SRPK2, STK17A, STK4, ULK1

Column: mmc4.xlsx-Ph1-GeneSymbol
Caption: tissues (FDR <0.01 by SAM and differential expression percentage >0.5 or <−0.5, Figure S2A, **Table S3**)  Table S3. Anotation of Phosphorylation Sites and the Corresponding Proteins for All Samples/Ph1/Ph2/Ph3, Related to Figures 1 and 2
Genes (37): CEP43, CHGA, CHTF18, DEK, EAF1, ELF3, FKBP5, GALNT12, GTF2F1, H1-10, IWS1, LIG1, LMO7, MED24, MSH6, NOP58, NUCKS1, PHF14, PPP4R2, PRP4K, RAD18, RANBP2, RB1, RIOK2, RNF213, RPP38, RSL1D1, SCN7A, SKA3, SNTB1, SPTBN1, STMN1, TACC3, TOP2A, UNG, UTP18, VSIG2

Column: mmc4.xlsx-Ph2-GeneSymbol
Genes (155): AATF, ADCY6, AHNAK, AKAP8, ANK1, ANK2, ANLN, AP3B2, AQP4, ARFGAP1, ARHGAP12, ATP4A, BICC1, BNIP3, BRD1, BYSL, C5AR1, CA9, CCDC6, CDC42EP3, CEP170B, CHD8, CHGA, CHGB, CHRDL2, CIT, CLDN18, CLDN3, CLIC6, CMKLR1, CTNND1, CYB5R1, DCK, DCLK1, DDX20, DDX21, DEK, DIDO1, DOCK4, DOCK6, DSN1, DTNA, DUT, E2F8, ENSA, EPC2, FOXK1, GAL, GALNT12, GLUL, GPKOW, H1-10, H1-4, HDGFL2, HJURP, HMGA1, HNF1B, HNF4A, INPP5D, IRF2BP2, KANK4, KIF4A, KPNA2, LGALS3BP, LIG1, LILRB4, LMNA, LMNB1, LMO7, LTBP2, MAGIX, MAP4, MAP7, MAP7D1, MAPT, MCM3, MKI67, MSL1, MUC13, MUC5AC, MUC6, MXRA5, MYRIP, NASP, NCAPH2, NDRG2, NOC2L, NUCKS1, NUCLEOLIN, PAICS, PALM3, PDCD4, PDS5B, PI4K2B, PLIN5, POF1B, POLR1D, POLR2A, PPP1R13L, PPP1R1B, PPP4R2, PRAM1, PRKDC, PROX1, PRR5L, PSEN1, PTGDR2, PTPN2, PUM1, PUM2, RAB11FIP1, RAD18, RANBP2, RAP1GAP2, REST, RIF1, RREB1, RRP8, RRP9, SACK1B, SAMHD1, SBF1, SCARF2, SIGLEC7, SIPA1L2, SKP2, SLC16A10, SLC26A9, SLC60A1, SLC9A1, SLC9A4, SNIP1, SNTB1, SRFBP1, STAT5A, SUGP1, SYNM, TBC1D23, TMF1, TNS1, TNS3, TOP2A, TP53BP1, TPR, TPX2, TRA2B, U2SURP, UNG, UTP18, VILL, WAPL, WBP11, ZC3H11A, ZC3H13, ZFAND5

Column: mmc4.xlsx-Ph3-GeneSymbol
Genes (456): ABCC3, ABCC5, ABI1, ABLIM1, ACACA, ACACB, ACTN4, ADAMTSL3, ADCY6, AFDN, AHNAK, AHSG, AKAP12, AKR7A2, AKT1S1, AKT2, ALDOA, AMPD2, ANK2, ANK3, ANKRD27, ANXA2, AQP4, ARFGEF2, ARFGEF3, ARHGAP21, ARHGAP35, ARHGEF11, ARHGEF12, ARHGEF16, ARHGEF26, ARHGEF5, ARPC1B, ASAP2, ATF7IP, BAD, BAIAP2L1, BCAR3, BCAS1, BCAS3, BCKDHA, BCKDK, BCL2L14, BCR, BICDL2, BLOC1S3, BLTP1, BNIP3, BOD1L1, BOK, C1orf116, C1orf226, C2CD2L, C2CD5, C6orf132, C9orf152, CA2, CA9, CABLES1, CADPS2, CALD1, CAMK2D, CARMIL1, CASZ1, CAV2, CAVIN1, CBX8, CCDC125, CCDC88C, CCKAR, CD163L1, CD2AP, CDC42BPG, CDC42EP4, CDH1, CDK12, CDK18, CDS1, CEP170B, CEP68, CGN, CHGA, CHGB, CIC, CKB, CLASP2, CLDN18, CLIC6, CLMN, CNNM4, CNOT12, COBL, COBLL1, COL17A1, CPD, CRACDL, CRK, CTDSPL2, CTNNA1, CTNNB1, CTNND1, CTPS2, DACT3, DAPK2, DAXX, DCAF5, DCP1B, DDB2, DENND4A, DENND4C, DEPTOR, DES, DIP2B, DIS3L2, DKC1, DLGAP4, DMXL1, DOCK5, DOCK7, DOP1B, DPF2, DTNA, DYNC1I2, EEIG1, EGFR, EHD2, EIF4B, EML4, ENO1, EPB41L1, EPB41L2, EPN1, EPRS1, EPS15L1, EPS8, EPS8L1, EPS8L2, ERBB2, ERBB3, ERBIN, ESYT2, EVI5, FARP2, FBXO4, FCHO2, FER1L6, FEZ2, FLNA, FMN1, FOXJ3, FXR2, FXYD3, FYCO1, G3BP2, GAB1, GAK, GAL, GALNT12, GAP43, GAPVD1, GATA5, GNL1, GPHN, GRAMD1C, GRAMD2B, GREM2, GTF2F1, GTF3C2, GTPBP1, GYS1, H1-10, H1-5, HID1, HMGA1, HSP90B1, HSPB6, HYCC2, IGF2BP2, ILF3, IQGAP2, IRF6, ITIH2, ITPRID2, ITSN1, IWS1, JOSD1, JUP, KANK2, KANK4, KCTD12, KDM5A, KIAA1671, KIF13B, KIF21A, KLF4, KPNA3, KRT19, KRT20, KRTCAP3, LAD1, LARP1B, LAS1L, LGALSL, LIG1, LIMA1, LIMCH1, LIPE, LLGL2, LMO7, LPIN2, LRATD2, LRBA, LRRC47, LTB4R, LUZP1, MAGIX, MAPK3, MAPT, MAST4, MDH1, MIA2, MIA3, MIDEAS, MIGA2, MINDY1, MINK1, MLPH, MPST, MTDH, MUC5AC, MYH11, MYH9, MYLK, MYO18A, MYRIP, NACA, NADK, NBEAL1, NBEAL2, NCF2, NDRG1, NDRG2, NEDD4L, NEK9, NELFE, NHSL3, NIBAN1, NIPBL, NOP58, NRBP2, NUCKS1, NUMB, OCLN, OSBP, OSBPL7, OSTF1, OTUB1, OTUD7B, OXR1, PABIR1, PALM3, PANK2, PARD3, PARD3B, PARD6B, PARP4, PAWR, PBRM1, PCDH1, PCDH7, PCYT1A, PDCD4, PDE8A, PDS5B, PDXDC1, PELP1, PFKFB2, PHACTR2, PHRF1, PI4K2B, PI4KB, PKP2, PKP3, PLCD1, PLCL1, PLEC, PLEKHA5, PLEKHA6, PLEKHA7, PLEKHF2, PLIN1, PLIN5, PLLP, POLM, POU2F1, PPFIBP2, PPP1R12C, PPP1R13B, PPP1R1B, PPP2R5A, PRAM1, PRKAG2, PRKD1, PRKG1, PROM2, PROSER2, PSD3, PTGDR2, PTPN21, PTPN3, PTS, R3HDM2, RABEP2, RALBP1, RAP1GAP, RAP1GAP2, RAPGEF6, RAPH1, RASEF, RBBP6, RBM15, RBSN, REEP1, REEP3, RELCH, REPS2, RGS10, RHPN2, RNF213, RPL18A, RPRD1A, RPS3, RTN1, SACK1E, SACK1G, SCAF1, SCG2, SCN7A, SCRIB, SEC16B, SEC62, SH2D3A, SH2D4A, SHROOM2, SHROOM3, SHTN1, SIK2, SKA3, SLC26A9, SLC2A12, SLC2A13, SLC43A1, SLC4A2, SLC60A1, SLC9A1, SLC9A3, SLC9A4, SLTM, SMAP2, SMC5, SMN2, SMPD3, SNCG, SNTB1, SNX15, SNX17, SNX2, SORBS1, SORBS2, SPECC1L, SPHK2, SPTB, SPTBN1, SRP72, SRRM1, SRRM2, SSBP3, SSH3, STAMBPL1, STARD10, STEAP3, STK11, STRN, STUB1, SUPT5H, SVIL, SYK, SYNM, SYNPO2, SYNRG, SYTL1, SYTL2, SYTL5, TACC2, TAF7, TAOK1, TAOK3, TBC1D22B, TBC1D9B, TC2N, TEX264, TJP1, TJP2, TJP3, TLN1, TMCC3, TMEM100, TMEM11, TMEM134, TMEM51, TMEM87A, TMSB4X, TMX2, TNS1, TNS2, TOM1L1, TOP2A, TOR1AIP1, TPD52, TPPP, TPRN, TRAPPC10, TRIM2, TRIM3, TSC22D3, TSLIG2, TTC33, TTC7B, TTLL12, UBE3B, UBXN7, UCK1, UCKL1, UFD1, UNC5CL, URI1, USP54, VAPB, VAV2, VCPIP1, VILL, VPS50, VSIG2, WBP11, WDR13, WDR24, WDR7, WFS1, XRCC6, YTHDC2, ZCCHC8, ZFPM1, ZHX3, ZNF579, ZNF652, ZZEF1
